Paper: PMC8649619
Source: Rummagene, which extracts columns of genes from supplementary tables. Genes are given as human symbols even where the study used another organism, and not in the table's order.

Column: fonc-11-753699.nxml--Comparison_with_controls
Caption: |p(corr)| > 0.4 and VIP > 1 as potential discriminant factors. As shown in **Table 2**  List of discriminant factors identified from comparisons between different groups of samplesPre-diagnostic plasma<15 yearsMCP-3?<5 yearsIL10?TRAF2?KLK12?Diagnostic plasmaCPXM1MMP7ANGPT1IL6CLEC4DNOS3TNFSF14TREM1MCP-3CXCL12BCL2L11TRAF2ATG4ALAP TGF-beta-1PDGF subunit BFASLGICOSLGTWEAKITGA11LRRN1
Genes (18): CXCL12 TNFSF12 ATG4A ANGPT1 TREM1 CPXM1 FASLG IL6 NOS3 CCL7 ITGA11 LRRN1 ICOSLG MMP7 BCL2L11 TNFSF14 TRAF2 CLEC4D
